Paper: PMC5986128
Source: Rummagene, which extracts columns of genes from supplementary tables. Genes are given as human symbols even where the study used another organism, and not in the table's order.

Column: pone.0197176.s008.xlsx-Sayfa1-SC_symmetry
Caption: the 3-method consensus to almost 77,000 protein structures that are solved by X-ray crystallography (**S5 Table**)  PDB-wide results.(XLSX)  Click here for additional data file
Genes (17): ACKR2, C12orf57, C2, C3, C4A, C5, C6, C7, C9, DIO2, DIO3, FUT1, MAB21L3, PLAC8, SUPT20H, TBXT, UBA7

Column: pone.0197176.s008.xlsx-Sayfa1-PISA_symmetry; pone.0197176.s008.xlsx-Sayfa1-PDB_symmetry
Caption: the 3-method consensus to almost 77,000 protein structures that are solved by X-ray crystallography (**S5 Table**)  PDB-wide results.(XLSX)  Click here for additional data file
Genes (18): ACKR2, C12orf57, C2, C3, C4A, C5, C6, C7, C9, CENPX, DIO2, DIO3, FUT1, MAB21L3, PLAC8, SUPT20H, TBXT, UBA7

Column: pone.0197176.s008.xlsx-Sayfa1-EPPIC_symmetry
Caption: the 3-method consensus to almost 77,000 protein structures that are solved by X-ray crystallography (**S5 Table**)  PDB-wide results.(XLSX)  Click here for additional data file
Genes (16): ACKR2, C12orf57, C2, C3, C4A, C5, C6, C7, C9, DIO2, DIO3, MAB21L3, PLAC8, SUPT20H, TBXT, USE1

Column: pone.0197176.s008.xlsx-Sayfa1-Consensus_symmetry
Caption: the 3-method consensus to almost 77,000 protein structures that are solved by X-ray crystallography (**S5 Table**)  PDB-wide results.(XLSX)  Click here for additional data file
Genes (16): ACKR2, C12orf57, C2, C3, C4A, C5, C6, C7, C9, DIO2, DIO3, FUT1, MAB21L3, PLAC8, SUPT20H, TBXT

Column: pone.0197176.s006.xlsx-Sayfa1-Sy_True; pone.0197176.s006.xlsx-Sayfa1-Sy_EPPIC
Caption: Then, we aggregated all available results to arrive at a consensus result. **S3 Table**  Predictions on benchmark sets using 4 methods and consensus results.(XLSX)  Click here for additional data file
Genes (5): C2, C3, C4A, DIO2, DIO3

Column: pone.0197176.s006.xlsx-Sayfa1-Sy_SC
Genes (6): C2, C3, C4A, DIO2, DIO3, TBXT

Column: pone.0197176.s006.xlsx-Sayfa1-Sy_PISA
Genes (6): C2, C3, C4A, DIO2, DIO3, MAB21L3
